Gene lists read by software from the paper's tables and supplementary files (Rummagene). Names were converted to human gene symbols, whatever the organism studied; row order is not kept.

Genes (1754): RILPL1, MTMR7, ISOC2, PITRM1, RRAS, PKP4, CCR5, BTC, CKMT2, NAGS, STMN1, PRDX1, FASN, HSPA8, TMEM45B, HADH, TNFAIP8, CLDN15, FAM89A, ABRACL, PDIA4, STAT3, SGK1, RAD18, NDUFA2, NFKBIE, HSD17B7, MYO16, DIO1, MAN1C1, LAMA3, RBP5, FOXA3, ZBTB16, SELENOM, ABCC2, MRPS14, IL22RA1, TNFSF12, CHN2, SESTD1, TMED2, AACS, EEF1E1, FAM110D, NCF2, KIF4A, ASPA, A2M, EDEM3, PON1, PSMC3IP, CD83, THBS1, ZC3H8, CES1, CD9, BCAS4, BDH1, TCAIM, RPS6KL1, MAD2L2, PTOV1, ISG15, SIRT3, RAB34, CNDP2, SFRP1, DNASE1L1, KLHL8, ELMO3, CENPO, HSP90AA1, MAPKAPK2, MITF, AGPAT5, SEC16B, SLC25A17, KLRG1, CCR1, TRHDE, P4HA1, NEK2, ANGPTL4, PPIB, RNFT1, TRIB3, GZMA, LSMEM2, OASL, CXCL11, UBA7, CSF1, SYNGR1, GLUL, FDPS, ITGA8, SLC27A4, CASP2, SPINK2, LMAN2, EGLN3, IZUMO1, RNF213, OCSTAMP, GJB1, TPST1, PTGR2, BBC3, RNF125, CLDN3, S100A9, TNFAIP1, CCND2, GPR19, TKFC, UBE2E2, RASL11A, GOLT1A, MT1A, PP2D1, HAMP, ZDHHC19, TMEM186, HEBP1, PXYLP1, CLDN4, KPNA5, LRRC2, E2F1, PLEKHG6, TUBB2A, PGGHG, CXCL14, SMAD3, PILRA, CDHR4, APCDD1, APOL6, RPF2, GIMAP4, MYC, NHLRC1, TTC27, TIMM50, SESN1, KIF20A, IFIT3, OAS1, HOPX, ACOX1, ECSIT, MSRB1, TOPBP1, STK38L, TSPAN12, SYTL3, SPCS1, MCM3, RAB17, POLA2, TRIM14, MFSD6, SCRN2, TIMM8A, SLC25A22, DCTPP1, ENTPD8, H2AZ1, TAP1, IL18, FDFT1, CCDC34, NOD1, KIAA0319, FOLR2, POLE, SALL1, HOMER2, RARRES1, PFKFB1, TBC1D17, RCAN3, MTX1, UBD, TXNL4B, IL10RB, PHGDH, ABHD1, LCN2, SLC25A47, SPR, FADS2, SAA4, GBP7, MMUT, DKK1, SLC6A12, GLS, NOCT, F9, PTGR1, PTPN1, MPG, ADIPOR2, METAP1D, CEBPB, SOCS1, TFRC, CYP1A1, WEE1, FGB, IFIT5, ADHFE1, FAM111B, HCAR1, GPALPP1, NPM3, GARNL3, OLA1, SMS, TSEN34, RAPH1, HSPB2, ST7, TMEM63B, SEC23A, MIOX, CDHR3, CRIM1, DYM, ST13, TMEM258, AASS, MAPK6, CHCHD3, ILDR2, FOXS1, HABP4, DUSP11, TTC7A, ANXA5, APIP, DIRAS2, ZNF385C, DGAT1, LPO, ECHDC2, CELSR1, ADAT2, FAM107A, CALML4, MYO1E, SLC22A3, ANKRD9, GBP2, SLC38A3, DHPS, ID2, LGR4, ABCA6, PARG, PHYHD1, CLIC2, AIG1, GNPTAB, ZBED3, SLC30A5, PIBF1, XYLB, PLP2, SLC25A25, IFIT2, CA2, FOXO3, CA14, ESRRA, HOGA1, SLC38A1, ANXA1, TTK, PCSK6, MESP2, SCAMP1, APEX2, DHX58, FGG, KYAT1, SLC13A5, RGS10, SESN2, LOXL4, MRPS27, TFEC, WFDC1, NLRC5, MARCO, GDNF, GSTZ1, SH2D4A, ETFA, ID4, SLC5A9, CDC42EP1, PYGO1, POLD2, GPCPD1, ZNFX1, SEPHS2, SERPINE2, DZIP1, DNPH1, STIM1, HPD, RPS19BP1, CCDC120, DDO, NINL, ATOH8, CLDN14, AMIGO3, KIFC3, FUT1, NDUFAF5, SLC25A15, CCN6, PACSIN3, PER2, WASHC4, AMBN, DERL3, SUSD3, SEC61G, ARF6, MORC1, PANK1, GFER, C5AR1, F12, GAREM1, SPP1, DHRS4, EGR1, RIBC1, LYSMD2, AADAT, ST6GAL1, TP53INP1, RHOQ, ALAS2, MYCN, P2RY14, PON2, ERN1, EFNA5, TUFT1, RCE1, IVNS1ABP, GAS1, HMMR, PLCG2, CAPN5, UHRF1, RCL1, WWC1, NEMP2, SCAND1, ACOT12, IFITM1, ABAT, WDFY4, EAF1, LAPTM4B, TMEM220, ECH1, PAFAH2, TAX1BP3, KIF12, RND3, HMGB2, PTTG1, TMPRSS11D, SORD, MTPN, ATAD2, CD151, MOCS1, INPP1, PAQR3, SLC5A6, MARCKSL1, MYCL, LYPD1, CNTROB, TNFSF13B, ZBTB47, NIPAL1, LIMK1, TERF2, SLC37A1, ARVCF, TYMS, CKS2, MFSD2A, LGALS9, UTP18, TMPRSS2, PEX14, UGT2A1, AEN, KEL, MCM10, CAV2, SP2, PLK2, TACC2, PSMD5, FKBP1B, GATM, FADS1, KHK, DTNB, ACAD9, TREX1, LDHD, ANKDD1B, NDUFA3, APOC4, GLIS2, TP53INP2, IRF3, DOK2, REC8, SPP2, CACNA2D1, LEPR, PARVB, SLC68A1, KCNK5, PDE4B, STS, SLC25A38, HJV, ACSM5, RNF152, GBE1, MAMDC2, CREM, ZDHHC2, NUGGC, TECTB, GLDC, IL17D, ZFP36, CD163, C5, FOXA2, HPRT1, YWHAG, NDRG1, PYY, RNASEL, ALB, BLNK, PARP14, RNASEH2B, RETSAT, ENTPD3, YIF1B, GNMT, GINS2, CLYBL, SLC25A4, ZBTB10, YWHAH, SLC6A8, FSCN2, BLVRA, IL17RB, ALDH3B1, HSDL2, BCO1, GPX3, HINFP, MPHOSPH10, S1PR5, SLC10A1, YDJC, CHST7, STARD10, CRABP1, ACAD8, SIT1, CYP51A1, FBXO36, CLDN12, ASAH2B, C2CD2, GPT, HGD, LECT2, TAT, ATG16L1, TTC23L, EXTL1, CD300C, MDK, CNNM2, RHBDD3, PYCR1, HAUS7, BPNT1, GAS2L1, RHOBTB3, TIMP1, TTC17, PROSER2, CSGALNACT2, RHPN2, DUSP1, SLC16A5, ZNF219, IL33, LPIN1, NAV3, KLRD1, AK3, ATP10D, CPT1A, KLF11, SERPINA7, RNPEP, GADD45GIP1, FETUB, ALDH1A2, CYP4F2, TNF, ASGR1, UBE2T, OAT, TSPAN4, UGT1A6, HSPA14, NR2F6, GSTA4, LYZ, CP, NCAPH, MUTYH, BTG3, BCKDHA, PLCB2, LGALS3, APOA4, DMAC1, CCDC85C, FAM131A, ADM2, CTSL, ACADSB, IP6K3, GLB1L, PROX1, CHL1, INKA2, SPATA4, KLF9, LIAS, MTFR1, TMEM91, FBP2, CDKN1A, PLS3, ANTKMT, TM4SF5, VWA8, PRELID2, ABCG1, CDC42EP5, CYP26A1, MT-ND1, HSPA1A, HSD17B4, LAPTM5, ITM2C, PRPSAP1, KLRK1, BBS12, MBD2, TCEA3, IFIT1, ACOX2, PHYHIPL, NUSAP1, IL21, PRSS35, PDIA5, TUBA4A, CADM1, APOBEC3F, SYNPO, IFI44, MGST3, IL2RB, ENPP1, CDO1, SGK2, MOCOS, SUSD4, PLIN3, ANKS4B, ALMS1, PBLD, MAFF, IYD, BMP5, GSTP1, SORBS3, ZPR1, ABHD3, GCDH, SOAT2, ABCE1, SPART, FOXO1, GADD45B, RAD51D, FAM174B, PPM1F, UBE2L6, SERPINE1, ALDH1B1, MAN2C1, ARL3, NSMF, SLC16A4, AIFM1, NQO1, IL2RG, SC5D, GAMT, CUX2, SLC16A13, PCK1, PALMD, YEATS2, PHYH, EPG5, TCN1, S1PR3, STT3A, CD302, C6, MPZL2, CORO7, PNRC2, ME2, HAUS1, ST3GAL6, ISG20, SLC29A1, CORIN, PEX5, ACP2, VPS36, AP1S2, PTGR3, GBP1, GM2A, RAB3D, CPB2, CD48, UPB1, TSKU, AKR7A2, SETD7, PIK3IP1, AUH, XRN2, PDP2, PHF23, NPR3, ALS2, UBXN8, HYI, MDH2, SULT1C2, NABP1, PARP3, ETNPPL, ACSL4, ARRDC3, SNTB1, PSMD14, PHB2, FRMD3, OSCP1, NEK3, MARVELD3, CYP1A2, LRRC23, TLR5, TMEM38B, NUAK1, TMEM144, CTH, PREP, MED18, NUCB1, PC, AZGP1, SIK1, NXT2, TSPAN5, BTG1, NYNRIN, SLBP, SYCP3, AP1M1, KLHDC8B, AR, PDIA6, BUD13, PIK3R4, FOS, DSCC1, NDUFA9, SLC30A1, KCNAB3, SCD, SDSL, RAP1GDS1, TSNAX, SPHK1, NAXD, CNN2, KLF6, STBD1, COL18A1, HMGCS2, SREBF1, KDM5A, ARMC6, PGRMC2, IFI27L2, MTHFS, SIK3, ERP29, TFG, CLEC4F, EMC9, ATXN3, CENPH, KCTD9, PECR, PKD2, B4GALT5, RAD51B, TMSB10, LRG1, SLC39A5, NPC1L1, FABP5, CAPN2, TOR3A, ADAD1, FBXW9, CD8A, HMGA1, CD3G, CDC34, BAG2, HS3ST2, FNBP1, CCDC158, CCDC167, PRDX6, ALDH2, ADSS1, RPL3L, MFSD12, MFSD1, TRIM8, HACD3, CYP20A1, CDK5RAP2, GPR183, HSD17B13, FMO5, CIDEC, CAPSL, MYO1B, GBP5, ARSB, DZANK1, MVK, PMPCB, GCM1, UAP1, ABCG2, FAXDC2, TUT7, FPGS, NEK7, SH3YL1, EML2, PPP1R3C, RACGAP1, MYBL2, RORC, RASL11B, ARL2, CIMIP4, SLC25A21, SLC17A4, ARHGEF40, ADGRG7, NOXA1, GIPC1, ATL3, TLR2, ULK1, RIGI, ATIC, TESC, DNAJC12, COASY, CLSPN, RFC3, FABP3, FCSK, HAO1, PCSK9, PDZK1IP1, LACTB, SFXN1, ETFDH, TTC22, AHR, B3GNT9, HAO2, NDUFV1, GNPNAT1, SRI, BUB1, HBB, SEC31B, HSP90B1, MICAL2, RILP, MYO6, CCL3L1, CLEC7A, SAP30, B9D2, SLC20A1, GDPD2, BCL2, PBK, PER1, PDCD1LG2, PTPMT1, FXYD6, MLXIPL, DENND3, KCNMA1, DPP3, SYBU, EXOSC9, RNF145, BRCA1, NOL3, DMTN, OPTN, CD247, PRDX3, EBP, TMEM248, OSTC, BIN1, UCHL1, SELENON, GPNMB, CREB3L3, CCL16, INHBC, BUB1B, PON3, DSC2, HEBP2, PIK3AP1, MICALL2, TMEM125, KLK15, RGN, APOA2, ORC6, SLC2A4, DBI, TEP1, HSD17B2, PTPRU, REEP5, MANF, ASB4, ENHO, STX7, NAT8, CMBL, MBTPS1, SLC25A48, ACYP1, DDI2, FAM149A, SAMM50, ACSM3, SOD1, CTPS1, TOM1L1, MBIP, IQCF3, VRK1, EPCAM, DECR2, RHOBTB1, ACACB, UBE2A, ARHGAP30, SCML1, GRAMD2B, ARL11, TAP2, CCDC71L, GTF2F2, BLOC1S6, SCIMP, AKTIP, TXNIP, PSRC1, IL27RA, RDH10, HELLS, BATF3, SLC30A6, TMEM38A, ACSL1, SYCE2, KCNJ8, TRIM37, CXCL2, CDKN3, ECHS1, TLE1, MLEC, KDELR3, KRT18, ANKRD33, JDP2, RGL3, ORM1, APOA5, AQP7, PPP1R3G, PIPOX, AKR1C1, VTN, EPSTI1, TRPV5, RHBDL1, DZIP3, ANK3, SH3BGR, CHCHD10, ZFAND5, ATP7B, TOMM5, NUDT2, PPL, IRF8, CELSR2, PSMB9, MYH15, GPT2, DUSP14, LIPC, NTAQ1, EFHD2, KPNA2, PCNA, LPIN3, MCUB, UNC5B, CLDND1, PLCL2, BCL2L12, PDIA3, PSMB8, TNFRSF19, LEAP2, FKBP5, TM4SF1, PKD1L3, ALOX5, PMM2, MRTO4, KCNJ16, CBR3, BACE1, PLIN4, A1BG, GAL3ST1, ADAMTSL4, TMEM181, C8B, NUCB2, LRRC8A, DDT, ECI1, MUC13, RIPK4, FFAR4, METTL27, CTSW, DLGAP5, ABHD14B, TENT5A, DOK7, TNFAIP3, PTGDS, GEMIN5, EPHB4, SLC30A10, PADI2, SERINC2, EEF1AKMT3, HERC6, DNAJC17, FLVCR2, IFT54, IGFALS, TRIP12, GYG2, SLC25A27, GNB5, RCAN1, DDOST, UROC1, SLC22A7, DPY19L1, IRF7, STK10, PIGR, CPN2, CDC20, DFFA, RDH11, PLPP4, SPMAP2L, SLCO2B1, AMDHD1, FLRT3, TMEM123, RGS14, GMFB, BATF, FAM20A, TGFBR3L, CDKAL1, PPP1R10, GALM, AKAP5, DISP3, GADD45G, P2RX4, ZBTB7B, UNC5D, SERPINA4, ITPKA, SGPL1, ARMC12, SLC29A3, TNFRSF12A, GNB2, DDX39A, INHBB, GRB7, CMKLR1, DHRS7, YAE1, MAGT1, MMRN2, NRM, PIM2, AQP9, HEATR1, POU2AF1, BMAL1, TES, GZMH, ZFAND2B, CLIP2, DTWD1, BHLHE40, KATNB1, ENTPD5, LIPG, SPATA33, WASHC3, ATF5, ASH2L, CEP128, ATP5F1B, RNF128, VWA3B, SUV39H2, TPRKB, VGLL4, BCL2L1, RFXAP, RAD51, SHISAL1, PM20D1, MMD, WDR70, METTL24, ACVRL1, MAOB, ACOT13, PCLAF, CCDC191, CERS4, ZFP36L2, PSEN2, KLHL3, IER2, KYAT3, IVD, NME5, NAA50, TM6SF1, GP9, HES1, OXSM, XAF1, GCLC, FGL1, SLC25A20, CCNB1, PROCR, OSBPL7, OLR1, CYP4V2, STYK1, ALDH18A1, ACTR6, SMC1A, PLB1, SYK, ELL, SLC43A2, UGT1A10, AMIGO2, KLF10, EPB41L4A, EIF4E3, LIN7A, CENPU, TRIM63, UGT1A3, CSAD, ABHD17C, SULT1A1, SLC35E3, LAT2, PRKAB2, EIF4EBP3, PLD1, AOAH, RNF39, PSMG2, TUBB2B, PTRHD1, MOB3B, FMO1, PLA2G12A, DNAJB11, UPF2, MMP9, GUCA1A, RASSF6, SDS, ACAA2, PRNP, IGF1, SLC51B, CRYAB, VPS13D, SEMA3B, PRIM1, SCML4, OCLN, OGDHL, C1QTNF1, LYPD6B, PDHB, MEGF9, FJX1, MCOLN3, ATP11C, SYTL1, TREH, ID1, PARP12, CCNYL1, MAGED1, ST3GAL2, NFKBIA, ZFYVE1, KNG1, TMEM52B, ZBP1, PRXL2B, FIBP, MB21D2, CD2, SLC48A1, FOXP4, PPTC7, SLC16A6, TMOD3, MCCC1, NMRAL1, DNAL1, FCN2, PCCB, ANGPTL7, SERPINA11, ACTG2, FOXM1, SGCD, VCAM1, GLYAT, SMC4, MTFP1, TMEM70, FRK, DPEP1, LITAF, PCID2, CCS, FZD4, ATP8B1, GRHPR, TSC22D3, TOB1, LCAT, DBR1, KLF15, CTSB, LPCAT3, BTD, HYOU1, MKS1, LRRN3, VCPIP1, CABLES1, DMBX1, ACY1, PLPP3, FAHD1, PDK4, STARD4, GOLM1, SDR9C7, RNF2, APMAP, ACADL, HBM, OTC, S100A8, TM7SF2, PINK1, TMEM164, PPAT, PANX2, WNT4, ENO2, ZNF106, ZAP70, TPRG1L, LMNB1, FRMD1, GHR, DECR1, BTBD2, SARAF, AVPI1, SLC67A1, NDUFB3, PLG, MDH1, APCS, CGNL1, HSPH1, NDUFS8, PCCA, MPV17L2, CCN2, PRKD2, GALP, NNMT, RHBDF2, HJURP, C1QTNF7, GABRQ, NR1H4, SGMS1, POLD1, ISCA2, CCL8, CCL2, BMP6, TMEM160, CPOX, DIRAS3, UBE2E1, ELL2, CES3, SUCNR1, CKAP2, SPATS2L, OAZ3, BRCA2, HSD3B7, SMARCC1, AGXT2, PLN, VAT1, HMGN1, ARG2, HERC5, RBM22, MGAM, RHNO1, VKORC1L1, LDLRAD4, FEN1, MBNL3, RORA, BPHL, LBP, GLRX5, MMP1, TGFA, PGLYRP2, CAV1, MRPL19, FCRL1, PAPSS2, IMPA2, MX2, PLAT, EEIG2, PSMA5, CKAP2L, WDR91, ARHGEF16, LAD1, HIGD2A, ACAT1, TRMT13, CGAS, SLC2A8, SLC22A5, BST2, ARPP19, LAMB3, PDE8B, CSKMT, UBALD1, SDR42E1, RAB3IP, STING1, CALR, SPINK5, LY75, MSR1, TPCN2, SUCLG1, RARS2, UBAP2, BLVRB, CFH, SULT2A1, TTC32, PEPD, GYS2, GBP6, SLC38A4, ACSL3, SORBS2, PRR16, SLC27A6, PIK3C2G, PRR18, SGK3, CD3D, THRSP, SMLR1, IFITM3, ARHGAP15, RFLNA, LCK, TREM2, CHKA, NUF2, NHSL1, XCL1, PDCD4, FAM81A, TMSB15A, AFM, CCNE1, TUBGCP4, ERP44, FBXW5, HNF1B, SDF2L1, DNAAF6, MPDZ, ENPEP, UQCC1, LDLR, TRABD, RFX5, SHMT2, SLCO2A1, AGMAT, DDIT3, NFIL3, PAQR7, CRP, REEP4, BAX, MMACHC, TJP3, GNB4, ACSS2, IGFBP4, SLC2A2, NUDT19, GCK, HPN, SPATA20, MORC3, CD276, INHBA, PABPC4, RRM2, COMT, GRAMD1C, RRAGD, MOXD1, CROT, SAMHD1, CYP7A1, GLTPD2, HAL, INSIG1, TIMP3, SCNN1B, S100A12, GIMAP8, REEP3, PSMD8, CYP2E1, RNF43, CD93, PYM1, FCN1, AMACR, PHLDA3, BBIP1, LTBR, STOM, TMPO, IL1B, TSPAN6, TDP2, GSTA1, IBA57, EREG, CTTNBP2, PALB2, CNOT6L, NADK2, ASF1B, PLEKHA4, FKBP11, AHCY, SLC27A2, TUSC3, CXCL9, PHLDA2, HRG, CRIP3, CHAC1, ABCG5, PM20D2, UBE2C, FBP1, ALDH6A1, B3GNT8, SERPINA5, SFTPA1, STAT1, RAB6A, TMED7, CAMK2N1, ABCB4, GLTP, NNT, ADI1, ATOSA, DUSP6, NUP210, MAP4K4, IKBKG, FGF21, COG7, TET3, CA3, PLSCR1, ABCD3, RHOB, GPR153, LGALS1, JMJD8, CCL4, ARAF, SLC66A3, XKR9, VSIG10, GPR143, ELMOD3, TSPO, B3GNT3, GMPR, ERO1B, PPT2, CISH, TMEM177, USP2, TCF19, CDHR2, KITLG, SORT1, ITGB3, RAI2, TENT5C, PHACTR2, AMPD3, ACACA, DNAJC3, TACC3, HDAC4, DYNC1I1, MAFB, JUNB, BAG3, DCLRE1B, ZSCAN2, CLIC1, CRELD2, CCNF, KLHL25, HSD17B8, FGA, CLUH, SLC45A2, MAP7D1, EMP2, DNASE2B, ICOSLG, CD3E, POSTN, S100A16, IL20RB, LTC4S, TSLP, TUBB6, PALM3, EPOR, DGAT2, TIMM13, CMKLR2, BIRC3, CELA2A, SLC36A4, SLC13A3, PLPP5, FCGR1A, DNPEP, SELENOW, MT-CYB, TIMM21, DNAJB9, SLC1A2, SLC12A9, LPGAT1, TUFM, SLC1A1, SOAT1, MCM2, SLC35E2B, GRTP1, SALL2, TRAF2, FBXW4, ARID5B, FUS, PCP4L1, PAPLN, TADA1, RETREG1, TTPA, VNN1, ENC1, ARHGAP8, KNSTRN, PCM1, PPA1, HSD3B1, PMVK, HACL1, HDDC2, HMGCL, AFP, STEAP3, KYNU, CDHR5, BMI1, LAMB1, SACK1F, PGC, LYVE1, COL8A1, CYP27A1, SCGB1A1, LY96, CALHM6, GCHFR, MAT1A, SLC26A11, SERPINI1, DAPK1, DPH2, EVI2A, DDX60, PTDSS1, MRPL3, SLC46A3, PIR, CKAP4, BCKDHB, TRIP6, CYP39A1, PIGL, PYCARD, PLP1, PAQR9, SOCS2, SERPINF2, RGS16, CMPK2, RAB32, ACSM4, GABARAPL1, DDRGK1, ACVR1, ACADS, CD84, FXYD2, CDK2AP1, PEMT, SLC37A4, PRAP1, CPXM2, IFITM2, CXCL10, ARHGAP26, CCL14, HHEX, RCC1L, RFK, ITIH4, TM4SF4, CDK1, FZD5, C2CD2L, SRP9, CENPK, RRAGC, FBLN1, PPARD, GRAMD1B, MX1, TMEM167A, RFTN1, GPR39, MCM4, MRRF, THOP1, ARMCX6, PEX11G, DEF8, PIM1, ACAD11, FOXA1, TEX2, HSD17B6, AGPAT2, SLAMF7, TAGLN, PLBD2, ME3, MRPL4, SERPINB9, ARSG, ALDOB, PLEKHH2, MSX1, RELB, HNRNPA3, IGFBP1, JAG1, GMPPB, PPP1R1B, IL4R, NDUFA10, SULT1C4, MSMO1, MYRF, TRPC1, USH1C, TMED8, HM13, S100A10, KIFC1, PPP4R3A, BTG2, CDCA7L, SPACA1, SERPINF1
Column: 12864_2015_1283_MOESM2_ESM.xls-Table_S4-Symbol

Genes (2086): ANK3, LAPTM4B, MTUS1, LRG1, CREM, SETD7, TSG101, SGPL1, ARSB, TENT5A, ARG2, ST3GAL2, FAM89A, TTC17, CHCHD10, RGS3, FGL1, HSPA8, DOK7, PAQR9, KLHL25, NDRG1, KNSTRN, ZNF407, RNF128, CCL2, HAL, RTP3, FGG, CLDN12, SERPINA3, S100A9, FABP3, RFXAP, MAN1C1, ME2, GIMAP8, MUTYH, CYB5R3, AIG1, LGALS2, SH2D4A, HSPA14, GADD45B, SLC25A27, CYP4F2, ANXA5, DNPEP, SLC25A45, IL2RG, MAD2L1, CPN2, SCML4, PTMS, TADA1, SPINK5, CD2, MADD, IL17D, SLC27A5, CTPS1, CYP26B1, EREG, PWWP3B, IL17RB, CLIP2, MGST3, B4GALT5, SLC27A6, TTC7A, MCF2L, SALL1, SERPINF1, PMVK, KIAA1191, SFTPA1, TMEM45B, IFIT2, SLC6A20, PSMG2, GPR153, TNFRSF12A, ELL2, KIF4A, HYOU1, HLA-DQA1, FSCN2, ARSG, ASGR1, ABCC6, MMD, GDPD2, DMAC1, TREM2, UAP1, UBE2A, AQP9, PDIA4, ANKRD33, IFI27L2, HMGN1, EEIG2, UPF2, STMN1, CYP39A1, PRPSAP1, ENTPD8, CCND1, BDH1, DDT, EPSTI1, ACADS, FOXA1, BCLAF3, ITGA8, VWA3B, HHEX, CTTN, ZSCAN2, SLC6A6, ESR1, EDEM3, SGK3, CA2, RBM22, PARP3, CKS2, KLRC1, GOLM1, ZFAND5, STT3A, RRAS, DGAT1, SEC31B, ZMAT3, NUP205, NDUFS8, PLPP4, AP1S2, FPGS, LIAS, ADI1, NADK2, ACAD9, DDO, UNC5B, SPMAP2L, AMDHD1, DMBX1, GLRX5, CORO7-PAM16, CP, RHBDD3, ELMO3, UNC5D, DZIP3, CNRIP1, CADM1, PRKAB2, FRMD3, BTG2, LMNB1, SGK1, ACP2, CCL14, SPATS2L, RCC1L, EGLN3, OPTN, CYP2B6, SGMS1, TSC22D3, MTFR1, ARF6, EHHADH, COL8A1, CCDC137, MRPS27, SIRT3, SPP2, MCM5, ASB4, EPB41L4A, GINS1, OCLN, PYY, HEBP2, VPS35L, PGLYRP2, MRPS14, PACSIN3, HPRT1, ORC6, WDFY4, CRIP3, CXCL10, MET, ACADSB, EML2, KDM5A, LY96, APEX2, AP1S3, GSTM3, SLC25A17, CES3, PANK1, FUOM, ATP8A1, PYCR1, NOB1, ABRACL, DUSP11, UBE2L6, CPED1, TNF, TMED7, RHOB, ALDH1B1, CRIM1, NCAPG2, SPART, SDSL, CXCL2, GOLT1A, RARRES1, PITPNC1, RAI2, UBE2C, CLEC4F, HJURP, CCDC8, FZR1, CASP14, SDF2L1, TPRKB, TFEC, DPEP1, SLAMF7, HTRA1, PALB2, GSTA4, PTOV1, MSX1, COX6A2, PPARGC1A, ZAP70, RNF2, CNDP2, AR, CDHR5, PDIA3, MAN2C1, STS, TESC, LMAN2, PILRA, BTD, GEMIN5, VWA8, DSCC1, VTN, TTC12, MRPL3, MDH2, TEP1, COG7, SLC22A7, PTRHD1, CYP7A1, TRAF4, CHN2, EPHB4, LY75-CD302, HM13, UBALD1, LIPC, DDX39A, ANGPTL4, BTC, CCDC120, LPO, SORL1, ACY1, LAMA3, MLXIPL, PHYHD1, GP9, SH3BGR, CD3G, RPF2, LILRA5, PLIN4, KDELR3, ASH2L, NLRC5, FAM174B, FGD6, LRRN3, EIF4EBP3, SAMM50, CEP57, TACC3, CYP2D6, ACSM5, RPS6KL1, IFITM1, PDE8B, PALMD, GNPNAT1, RDH11, TUFT1, LEPR, FOXS1, GMPR, SIK2, POU2AF1, SELENOM, CYP3A4, RFTN1, IDI1, TMEM125, MX1, SIK3, KEL, FFAR4, ETNPPL, UGT1A6, SUSD3, TRIP6, TSFM, MANF, LIPG, ST6GAL1, HAUS1, BCKDHB, SHFL, COXFA4L3, SLC25A20, LMO7, CELF1, PRDX1, STK38L, GIMAP4, GCLC, KCNMA1, MKRN2OS, TRIO, IRF7, MOCS1, RIBC1, PKP4, PNKD, MSR1, RSL24D1, NUSAP1, AADAT, TMEM177, CKAP2L, VAMP5, FOS, TNFAIP8, USH1C, MB21D2, PDK4, CDC42EP1, ADAMTSL4, GSTP1, TM6SF1, ELF3, SULF2, CYP51A1, DHX58, SPATA20, GFER, PM20D2, PLAT, VCAM1, TTC32, NUAK1, RGS14, RFX5, LBP, EHBP1, RCAN3, TRABD, MIOX, AKTIP, SLC51B, TIMM21, MYRF, MOCOS, RAP2C, NCAPH, ITGB3, MAD2L2, PRKD2, LPGAT1, USP2, AKR7A2, TXNL4B, BLOC1S6, NADSYN1, RILPL1, WDR70, TUBA4A, CPXM2, APOL3, SERINC2, STIM1, UBA7, ADIRF, TMEM266, CLEC2D, CFAP96, ITGAX, ERP44, FOXA3, ASF1B, RHOU, SLC1A4, SLC27A2, PKD2, ARL11, PCSK6, KATNB1, MARCKSL1, VPS36, ERN1, HSD17B8, SORT1, RETSAT, UBXN8, TTC27, MYCL, METTL27, VKORC1L1, MTFP1, TOP2A, ADIPOR2, GJB1, SH3BGRL, BAIAP2L2, HLA-G, OTC, JDP2, UGT2A2, RPS19BP1, SDR9C7, KITLG, CYP1A1, HIGD2A, LAPTM5, SCD, KDM4C, NUP210, SP2, SRI, PHACTR2, OSR1, CNNM4, SLC25A30, PRDX6, CRP, ABCG1, CYP2J2, IGLL5, IL18, TMEM52, GAREM1, TMEM91, FAXDC2, KIFC3, LRRC45, IVNS1ABP, HBB, CMKLR1, PPM1F, CABLES1, FAHD2A, ATXN3, ALOX5, RER1, TXNIP, PBLD, BUB1B, STK4, TAGLN, SLC26A11, SMC1A, TRIP12, ISG15, ABCC2, P2RY14, PTGR3, DAPK1, ZFAND2B, AKR1C3, IVD, CHL1, EFHD2, ALB, ST8SIA1, ADAM9, MMRN2, AK6, MORC3, MCM4, CD96, MAPK6, PLG, PIAS2, SPACA1, HLA-A, DTWD1, SPIN1, FMO5, FARSB, VPS13D, SGF29, ATP7B, HSPH1, HIPK3, FNBP1, ALAS2, TIMP3, PCTP, CCL4, GZMA, CFH, NME5, EIF2AK2, DCLRE1B, ARHGAP5, C2CD2, MYCN, TEX2, LGALS1, TIMP1, SLC25A38, GNB4, NDUFV2, FOXP4, EEPD1, PREP, TMOD3, INHBA, MBTPS1, DNAL1, POLA2, AMBN, ACACA, CELA2A, AGL, FAM149A, LTBR, CCDC85C, BMAL1, CDO1, SLC2A4, MCCC2, PPP3CC, FBLN1, GBP6, WWC1, DKK1, BPNT1, MAGED1, FAM174C, BAG3, CD83, FBP1, HBM, KCNJ16, SLC6A8, ACSL3, CPB2, RELB, AASS, ADAD1, PMM2, GSTA1, CIDEC, PDE9A, RASL10B, PSMD5, NAE1, ANXA1, PITPNA, HSPB1, OLA1, IGFBP1, CYP4V2, GRHPR, NDUFA10, PPTC7, CD84, C11orf86, ABCB4, CD247, TUSC3, CFLAR, SACK1F, SHMT1, THRSP, PDE4B, CDC42EP5, MPHOSPH10, ARMCX6, RAD51B, IER2, RNASEL, SULT2A1, APMAP, SLC13A5, PER1, PLBD2, F9, MUC13, DEFB1, HNRNPA3, MAOB, GNS, MAPKAPK2, PAFAH2, CENPO, SEC23A, SLC27A4, GM2A, RSAD2, ACSM3, IFT54, NEURL1B, WASHC3, TPST1, UBD, AFM, SELENOW, C8B, CCL3L3, TUT7, REEP6, OGDHL, PLAC8, HELLS, MSRB1, RGS10, RCE1, PPL, FEN1, C2CD2L, PTTG1, CMPK2, C5, BCAS4, SLC48A1, SLC17A1, PLPP5, S100A10, GARNL3, DAPK2, FCRL1, IGF1, SLC35E3, PNPO, MT-CYB, SERPINA4, LRRC23, FGD3, SUCNR1, HNRNPR, RRAGC, A2M, SLC30A5, UROC1, GUCA1A, FIBP, SLC37A4, RNPEP, RNF43, ALDH6A1, DNM3, TSPAN6, PROSER2, SORBS3, PPP1R3B, ALDH18A1, CYP4A11, ARL2, FAM110D, GBP4, PYM1, TJP3, MRTO4, SLC25A22, EPOR, ALDOB, TDP2, CLDN15, ICOSLG, ACAD8, KYAT3, ACTR6, HSD17B2, KLRG1, PIBF1, SAMD1, RAB3D, NRM, DGAT2, RIPK4, SPCS1, CD93, SLC43A2, CENPK, NYNRIN, CCN6, NELL2, SRP9, DYM, SLC22A3, STX7, CAV2, PEX11G, DECR1, CENPU, NDUFA6, PTGR2, GPR39, KLHL3, KLF9, BRF2, SLC38A1, HAUS7, KYNU, DLGAP5, PLCL2, ZFP36, TNIK, SLC25A25, PSMD14, C1orf21, EEF1AKMT3, AJUBA, STING1, PGC, DHTKD1, MED18, PALM3, TMEM52B, HMGCL, TRIB3, ASPA, NDUFA3, REEP3, NXT2, ERO1B, ANKS4B, VGLL4, FMO1, LAMB1, IP6K3, DDX60, CYP2E1, GPT2, WDR64, CORIN, CCDC71L, SULT1B1, GCHFR, MMP9, A1BG, ACAT1, GHR, FAM107A, HDDC2, PSEN2, CDC20, C1orf52, PIGL, ANP32E, HAO1, TUBB2A, HERC4, HES1, ABHD17C, DDI2, TREX1, FOXA2, HSD17B7, DHDH, PCNA, UGT2A1, MMP1, ASPH, ARHGEF16, PLK2, GNAQ, RAB3IP, SORD, TP53INP1, SERPINA7, CUX2, ACAA2, CYP4F3, CDK1, HSD3B7, CD276, ECHDC3, MX2, RDH10, LTBP1, ATF5, CDHR2, GSAP, IL21, ADSS1, OASL, UGT2B7, PTDSS1, FAM81A, HNF1B, PANX2, ALDH1A2, SPHK1, CRIP2, NPM3, CTSB, CROT, SDR42E1, SLC2A2, B9D2, FOXP2, COX6B1, CXCL14, HCCS, SLC25A4, AOX1, PTP4A1, IFNLR1, APOA2, RLIG1, SDS, CERS4, OSBPL7, SMIM1, MYO6, SMPDL3A, MEGF9, B3GNT3, TMSB15B, ZDHHC19, SLC37A1, CDHR4, CGAS, NEDD4, NFKBIE, SLC22A1, RGS16, ESRRA, DNASE2B, SEPHS2, PGM2, NCF2, GLTP, ARVCF, KIF12, COL6A1, CALCOCO1, IFT88, TREH, PFKFB3, RELN, IGFALS, SERPINI1, PRKD1, RNFT1, ENTPD3, ALDH3B1, SYTL3, MRPL4, SRXN1, IGFBP4, IFIT1, ADHFE1, SELENON, DUSP6, TTC22, FAM241B, ERRFI1, ALDH2, CSGALNACT2, FCGR1A, MARVELD3, CD3E, GPALPP1, GNB5, UBE2E2, MTX1, LYPD6B, PPARD, SLC29A1, UBE2QL1, SLC38A4, SLC19A2, NINL, CSF2RA, PADI2, TAX1BP3, PON2, NNT, PROX1, SARAF, EIF4G3, CRIP1, ZC3H8, CD3D, PHGDH, ZDHHC2, AUH, C6orf89, CCL16, ACAD11, CYP1A2, CYP2C8, BIN1, SYK, C11orf52, SYCE2, CNNM2, CACNA2D1, ZBTB16, EVA1A, LST1, ME3, HSD17B13, LRRC8A, MOXD1, RAB6A, CYP2C18, ACACB, ITPKA, GBE1, CYP26A1, TCN1, SEPSECS, RORC, DPY19L1, CES1, AMPD3, AADAC, DOK2, AK3, CTSW, CCDC24, C5AR1, GALP, LOXL4, PYGO1, GATD3, NR0B2, HYI, CHAC1, TCF19, ADCY7, EXTL1, SCIMP, IFIT3, CAPN2, NAV3, LDHD, TUBGCP4, KDM4B, DTNB, DIRAS3, MITF, GLB1L, EVI2A, MARCO, WNT4, ACTG2, ISCA2, DECR2, VCPIP1, FLRT3, SLAMF8, RASSF6, ECI1, PIK3IP1, FCN1, GADD45GIP1, TKFC, AZGP1, C2orf76, MTPN, ATXN7, SCNN1B, SLC39A5, ABCG5, ARMC12, DPP3, HMMR, PTPRC, ATP5MK, LTC4S, BTG1, DHX57, TEKTIP1, ACOX1, HGSNAT, CLSPN, CAMP, EPG5, SLC22A10, KCNAB3, ACSM4, YWHAH, SCTR, SMIM10, YAE1, TFG, C4BPA, HBA2, OSCP1, S1PR3, MORC1, FADS2, MBNL3, COX15, CXCL11, SLC20A1, CRYAB, RHNO1, PLP1, PCSK9, INKA2, GZMH, CBR1, CREB3L3, IL20RB, GPR19, ZNF791, HMGB2, TRPV5, TMEM181, ILDR2, MICAL2, ENO2, TOB1, CYP7B1, TUBB6, FUT1, RRAGD, UHRF1, C1QTNF1, PDIA5, GRAMD1B, AIFM1, NDUFA2, DOCK2, CBR4, FJX1, CLUH, ACMSD, BANK1, ARL3, SPATA4, RGN, PDCD4, DSC2, NOXA1, LAT2, INHBC, SMTNL2, ICA1, CDKN3, PXYLP1, GLYAT, BNIP3, MCM3, TRIM37, NRG4, CKAP2, CLIC1, RAB17, AHCY, CCL8, PCCB, SOD1, CSF1, COMMD3-BMI1, AP1M1, NEK2, AGMAT, BUB1, NUCB1, PIM1, VNN1, CD151, IFI44, PER2, ACVR1, SLC5A6, CD68, PIK3C2G, TLR2, TPD52L2, URM1, FETUB, MYBL2, AKR1C1, E2F1, ISG20, BHLHE40, TDO2, KRT18, APOF, MBIP, LAMC1, IL1B, ST3GAL6, TAT, LDLR, SUMO1, ANKRD9, AVPR1A, MGAM, CRABP1, COASY, SULT1C3, OSTC, BUD13, AGXT, GRTP1, ZNF418, CHKA, KIAA1549, SESN2, SLC16A5, FCSK, CXCL9, IGSF23, FKBP11, ACSL1, MYC, INPP1, ARPP19, GYS2, DNAJC12, BACE1, FGB, DUSP1, SMDT1, NFIL3, LEAP2, TMPRSS2, PGGHG, ACYP1, PLP2, SMS, SLC6A12, RASL11A, BTBD2, KLF6, APIP, TM4SF1, LIN7A, C1QTNF7, LY6D, SLC10A1, SPX, LYSMD2, PINK1, CYP2U1, PHLDA3, PPT2, DPH2, CALML4, CCS, ZNF106, CCDC191, LYAR, ACOT12, DFFA, RILP, BLVRA, PPA1, TIGAR, FBXW5, IL22RA1, MAP7D1, HOMER2, CPOX, BRF1, KCNQ1, GRB7, RASD1, UGT8, WFDC1, RDH16, DHRS4, CTH, MFSD12, ARMC6, NAXD, ACSL4, MTRFR, SERPINA11, SIGMAR1, FAM131A, YDJC, NFKBIA, NOL3, RIGI, NDUFAF5, NNMT, LYZ, EMP2, AVPI1, IFT81, TSPAN4, STARD4, SUGCT, CNOT6L, SEMA3B, HSDL2, PPP4R3A, C6, TMEM70, STAB2, B3GNT8, MFSD6, GUCY2F, SMIM8, FXYD2, MMACHC, S1PR5, NAA50, FOXO1, SYNPO, PSMB9, PARP12, STAT3, FKBP1B, IL33, PLEKHA4, BLNK, IZUMO1, PAQR7, DBNDD1, SAA1, AGPAT5, SLC68A1, SOAT2, STOM, ATP8B1, ABAT, ASAH2, SLC29A3, PEX5, S100A2, APOC4, RORA, LIMK1, TRAF1, PRXL2B, GPT, LGALS9, ZBTB7B, RNF152, CA14, CNTROB, HINFP, TRIM63, KLF15, C16orf54, SULT1C2, DZIP1, HEATR1, MSMO1, GRAMD2B, PBK, GDNF, DBR1, CYP20A1, C8G, SERF1A, DMTN, FGF21, ZBP1, CDKN1A, APOA4, AK8, SNTB1, URGCP, LILRB3, TINAG, PARG, MKI67, TSPO, PLPP3, UTP18, DHPS, LSMEM2, XKR9, SESTD1, GRAMD1C, SOAT1, MCUB, SULT1C4, UGT2B4, ECHDC2, SHB, ID2, GLTPD2, BLVRB, HTATIP2, SCRN2, TAF13, LTBP4, CD300C, DHRS7, PRNP, APOA5, PDZK1IP1, HRG, TNFAIP1, CELSR1, POLD1, CCNE1, PIR, CAMK2N1, ALMS1, RPN2, NFS1, SLC25A15, MOB3B, TGFBR3L, MAFB, THBS1, DBI, ZBED3, TAP2, DDOST, TNFSF12, AOAH, ZNFX1, HPN, NDUFV1, CSAD, LACTB, TRIM8, TOMM5, TTC23L, RCL1, GNB2, POLD2, NEK7, TRIM14, GPAM, DDRGK1, CYP2A6, FASN, ITM2C, ULK1, DBN1, KIAA0319, SLC35E2B, RAP1GDS1, TIMM8A, CAPSL, PAPSS2, GIPC1, RHOQ, C2CD3, UQCRC2, NCKAP1L, COL18A1, SLC5A9, PPP1R3G, GPC6, LCK, GMFB, RAB32, PDP2, PLS3, CYP27A1, PLA2G12A, PYCARD, OLR1, TMEM38A, BATF3, NSMF, PITRM1, ATP5F1B, BATF, KYAT1, FOLR2, PRR5-ARHGAP8, SC5D, DNASE1L1, MXI1, BCL2L11, SOCS2, JAG1, ACVRL1, SLC1A2, HMGA1, SLC45A2, GABARAPL1, ARHGAP10, CFAP299, TMEM167A, ACSS2, GSTA3, SEC61G, GCK, SIT1, P2RX4, ETFA, RAP2A, TSPAN12, S100A8, FBXW4, MTURN, CCDC34, ABHD1, CEP128, LCAT, OAT, SMARCC1, TNFSF13B, ID4, HJV, ECH1, LECT2, DEPP1, DDIT3, EMC9, SEBOX, TBC1D17, SLC25A21, SLCO2B1, RMDN2, ABCA6, RAB18, DAB2IP, ID1, CDC34, NHSL1, TOR3A, CCDC198, HGD, ARAF, RHOBTB1, ATP10D, SLC16A6, STBD1, PEX14, CCR1, NOD1, FAM111B, SHISAL1, SFXN1, PRDX3, SRSF3, MYO1E, LPIN3, MPDZ, MT1X, EFNA5, HCAR1, IRAK2, UQCRFS1, KIFC1, CSKMT, SERPINF2, RAD51, ECSIT, ACOX2, SLC38A3, PLD1, MRPL19, SLC16A13, DRC4, MDH1, IKBKG, UGT1A3, PPM1H, TMEM135, ISOC2, H2AC18, CRB3, TFCP2L1, DDIAS, KLRD1, TM4SF4, LITAF, RHBDF2, EBP, PPP1R10, HMGB3, RDH13, FDPS, PMPCB, HACD3, NR1H4, CLIC2, SLC25A47, HERC6, DEF8, PTPMT1, MAP7, UQCRC1, C19orf25, SYCP3, CDCA5, CDK5RAP2, COMT, ANTKMT, DCTPP1, KCNK5, HSD17B4, ATP11C, TCEA3, TPCN2, EIF4E3, OCSTAMP, PLN, PSMC3IP, AMIGO3, SLBP, ST3GAL5, ZFC3H1, CSRP1, GSTT1, NQO1, AACS, ENTPD5, GPCPD1, TMEM248, RAPH1, EPCAM, NEDD9, CCR5, RACGAP1, ATOSA, GAS2L1, HAND2, MPZL2, EYA3, TSKU, CLDND1, MFSD1, SCML1, PSRC1, GAMT, ILRUN, ENPEP, AHR, TSEN34, CHIA, METAP1D, SULT1A4, ABCG2, PIK3AP1, ITIH4, MT3, KHK, OAS1, NPR3, HLA-DMA, P4HA1, PES1, HSPB2, TSNAX, STARD10, YWHAG, UGT1A10, CPT1A, PM20D1, TPSB2, GATM, SPINK2, KLHDC8B, NUF2, TUBB2B, NID1, RAD51D, SAP30, LSS, ACAD10, B3GNT9, TM4SF5, SENP8, GALM, PHYH, APCDD1, TNFRSF9, SPP1, LGR4, NAGS, THOP1, TRMT13, SERPINE2, PLIN3, RPL9, ATAD2, SGK2, CNN2, HSD3B1, MAT1A, POC1B, MFSD2A, PON1, SYBU, MCOLN3, MYO1B, KIF20A, PRR18, KLF10, ANGPTL7, CCDC158, PRELID2, BCL2L1, XCL1, ERP29, SUSD4, PTPRU, MTMR7, INSIG1, DUSP14, CALR, PPP1R3C, BPHL, SLC16A10, CLDN14, TP53I13, KCTD9, ALS2, TNFRSF19, MCM2, NECTIN1, AFP, IRF4, BCL2, TMEM123, RPL3L, DZANK1, ACOT13, MKS1, IBA57, GLUL, DERL3, GLDC, IL2RB, BTG3, PLEKHG6, FZD5, HOPX, SUV39H2, MYH11, SAMHD1, MT2A, HSD17B6, RETREG1, SLC13A3, MAGEF1, MLEC, TAP1, JMJD8, S100A16, YEATS2, FUS, SPR, UGT1A1, KLF11, TLR5, TMED2, SH3RF1, BBS12, ADM2, FDFT1, MVK, LPCAT3, CTSV, FGA, REEP5, NUGGC, TCFL5, ZNF664, PDLIM7, FBP2, APOL6, CDR2, ELMOD3, SERPINA5, DLG2, NIPAL1, PDHB, MMUT, PPIB, CGNL1, WDR91, MESP2, IMPA2, TP53INP2, CRELD2, CCNYL1, XRN2, ACADL, CKMT2, SREBF1, MTCP1, HAGH, RNF213, PARVB, EGR1, CNST, ARRDC3, FAM131C, NOCT, NUDT2, BORCS5, SOD3, DISP3, ABCE1, PLCG2, C3orf52, PPP2R5E, RASL11B, BAX, SEC16B, GAS1, GSTZ1, REC8, DIRAS2, MTHFS, LYPD1, TRAF2, HACL1, GAL3ST1, VRK1, LPIN1, PTPN1, APOB, TARP, SIK1, GNLY, IFITM3, VPS41, HAMP, SCAMP1, ARHGEF10, HADH, WASHC4, CCNB1, PCID2, UQCC1, ZPR1, TACC2, H2AZ1, YIF1B, TOPBP1, SPATA33, H1-3, HERC5, DNAJC22, PHKB, TMEM14A, ZNF385C, ADGRV1, S100A12, SLC44A3, RHOBTB3, GBP5, BRAP, RAB34, UCN3, AKAP5, TOM1L1, GYG2, IRF3, DOCK7, CASP2, TMEM160, RCAN1, CDK6, VIL1, IL27RA, NBAS, PPAT, TMEM144, OR5AK2, FLVCR2, SOCS1, RGL3, ZNF219, CHST7, FAM20A, SERPINB9, NEK3, WEE1, DENND3, STMP1, NEMP2, CEBPB, KLRK1, FAM234B, MICB, RFT1, PLEKHH2, PROCR, PIK3R4, TUBA1C, LAD1, LAMB3, EEF1E1, CLEC7A, NUCB2, ERBB2, ENPP1, KCNJ8, RARS2, TMPO, SLPI, SLC16A4, HDAC4, CD48, SYTL1, TIMM13, SPAST, GMPPB, CKB, DNPH1, CACNA1C, PCP4L1, C12orf57, CDCA7L, EMC8, TMTC2, ARHGAP26, BRCA1, METTL24, CA3, CENPH, AEN, AMIGO2, MPV17L2, CDK2AP1, ST6GALNAC2, SLC36A4, FBXO36, NPC1L1, PIM2, LDLRAD4, MICALL2, SLC66A3, ETFDH, ADAT2, ATG16L1, ACSF3, TLE1, PCK1, PRSS35, PHB2, LYVE1, MYO16, ABCA8, GCM1, TM7SF2, PECR, SPSB3, SHMT2, EAF1, CD8A, RNF39, HS3ST2, PSMD8, STEAP3, CTTNBP2, CLDN4, TMEM258, FRMD1, CELSR2, PRR16, TFRC, CIDEB, ZBTB10, SORBS2, CCDC167, CD163, SUCLG1, GNMT, FABP5, UBE2T, PAPLN, PC, IQCF3, STAT1, NTAQ1, SYNGR1, MRRF, NKD1, ENHO, HMGCS2, PIP4K2C, RFC3, HAO2, TPRG1L, AQP7, STK10, MAGT1, ECHS1, PDCD1LG2, FXYD6, SLC2A8, SNCG, TNFAIP3, PRIM1, HIBCH, PCM1, BCKDHA, ATL3, TSPAN5, DIO1, STYK1, CISH, TMEM220, ORM2, DNAJC17, JUN, IYD, SLC67A1, ELL, RFK, SCGB1A1, AHSP, PEMT, NDUFB3, GGCT, GPX3, CDHR3, CDKAL1, CCNF, CLDN7, FRK, AMACR, UBAP2, PFKFB1, RERE, TEX30, AGXT2, ABCD3, RIMS2, ARHGAP15, SLC30A10, RAB30, TUBB, PGRMC2, ITIH5, SCAND1, SMC4, VSIG10, MT-ND1, NR2F6, NUP62, FARP1, PLCB2, SLC46A3, CMKLR2, SLC12A9, EXOSC9, CMBL, PDIA6, TECTB, ZFYVE1, MPG, PIPOX, SESN1, HSP90B1, CCN2, TERF2, CHI3L2, FKBP5, SLC17A4, TUFM, CXorf38, RRM2, PCLAF, TTPA, ZBTB47, XYLB, TSLP, REEP4, PPP1R1B, BMP6, DNAAF6, ZKSCAN1, UPB1, PEPD, KLHL8, PLB1, TOR1AIP2, ADGRG7, GLS, SLC30A1, DNAJC3, PABPC4, KPNA5, CBR3, TMEM186, GINS2, MAFF, CIMIP4, KPNA2, UQCR11, HPD, TET3, POLE, NAT1, ARHGAP30, POSTN, NABP1, DNAJB9, MDK, TBCK, GBP2, MCCC1, C21orf91, FZD4, PARP14, CAPN5, NDUFA9, RBP5, TCIM, ADTRP, BAG2, SFRP1, TTK, UBE2E1, SMLR1, MCRIP2, ARID5B, SLC28A1, LHFPL6, SERHL2, SAA2-SAA4, SLC22A5, BBC3, IFIT5, DNAJB11, CYP4X1, CD9, PRAP1, LRRC2, TMSB10, LCN2, TMED8, TMEM63B, SALL2, NMRAL1, ATF3, OXSM, TMPRSS11D, PCCA, GABRQ, KNG1, ABHD14B, BIRC3, AKAP7, GCDH, ST13, MAMDC2, MT1E, FOXM1, VAT1, ENC1, GBP1, FBXW9, PRR29, GADD45G, GNPTAB, ATOH8, GTF2F2, TMEM164
Column: 12864_2015_1283_MOESM2_ESM.xls-Table_S4-BlastSymbol

Paper: PMC4328429 (part 4 of 4)
